Paper: PMC2140095
Source: Rummagene, which extracts columns of genes from supplementary tables. Genes are given as human symbols even where the study used another organism, and not in the table's order.

Column: 10969_2007_Article_9027.nxml--Name
Caption: least one flexible region. The RGS domains from the regulator of G-protein signalling proteins, RGS**3**  Deposited NMR structures and assignmentsRGS3RGS10RGS14RGS18SPRED2JARID1CA
Genes (14): CAMK1D CAMK1G CLK1 CLK3 DAPK3 MAP3K5 NEK2 PAK4 PAK5 PAK6 PIM1 PIM2 SLK STK10

Column: 10969_2007_Article_9027.nxml--Gene
Caption: least one flexible region. The RGS domains from the regulator of G-protein signalling proteins, RGS**3**  Deposited NMR structures and assignmentsRGS3RGS10RGS14RGS18SPRED2JARID1CA
Genes (5): RGS10 RGS14 RGS18 RGS3 SPRED2
